Paper: PMC11452491
Source: Rummagene, which extracts columns of genes from supplementary tables. Genes are given as human symbols even where the study used another organism, and not in the table's order.

Column: 41598_2024_Article_71522.nxml-Table_2-Gene_name; 41598_2024_71522_MOESM1_ESM.docx-0-Unnamed_0
Genes (15): UCHL1, SPEN, AHSG, APOH, ORM1, ABCF1, ELOA2, AZGP1, MYH14, APOA2, APOA1, A1BG, APOC3, NQO1, LUM
